Paper: PMC5583995
Gene lists read by software from the paper's tables and supplementary files (Rummagene). Names were converted to human gene symbols, whatever the organism studied; row order is not kept.

Column: 12870_2017_1096_MOESM3_ESM.xls-Sheet2-Unnamed_2
Caption: SMART programs confirmed that 12 of the LysM proteins contained transmembrane domains (Additional file **3**)  Prediction of the signal peptides, subcellular localization, and transmembrane domains of LysM genes in G. raimondii. (XLS 32 kb)
Genes (7): ACKR2, CENPX, DIO2, DIO3, MAB21L3, UBA7, USE1
